Paper: PMC9136661
Source: Rummagene, which extracts columns of genes from supplementary tables. Genes are given as human symbols even where the study used another organism, and not in the table's order.

Column: fgene-13-849206.nxml--Gene
Caption: The SNP characteristics of cystatin C and osteoporosis are shown in **Table 1**  List of genetic instruments for cystatin C and log odds ratios of osteoporosis risk by each instrumental SNPs (GWAS significance with p < 5 × 10−8 and linkage disequilibrium. threshold with R 2 < 0.001)CST3UMODPOLR1CSHROOM3ATXN2
Genes (5): ATXN2, CST3, POLR1C, SHROOM3, UMOD
